Paper: PMC11655892
Source: Rummagene, which extracts columns of genes from supplementary tables. Genes are given as human symbols even where the study used another organism, and not in the table's order.

Column: 12672_2024_1659_MOESM1_ESM.xlsx-Sheet1-AAR2
Genes (2059): COQ8B DOLPP1 ERCC4 RB1 BCCIP GAMT USP7 RTN4 NOC4L PARP2 RAD54L UBA1 HIC1 TEP1 MCM3 TBX2 ARV1 TFAP4 DMPK TERF2IP TTI2 DCK TMX1 TCOF1 FANCG XRCC1 PROSER2 THRAP3 FRAT2 SLC25A5 CHMP4A ATP1A1 YWHAB LRRC18 CHTF8 HMMR PUS7 PI4K2B AHCYL2 ACAD10 RPL23 CCAR2 RPL17 HK1 NAT10 SETD1B ARRDC4 SUPT16H KDM1A PCMT1 KCTD17 CASK GLDC PSKH1 GSTZ1 SULT1B1 LMNB1 ELAVL1 SMARCA2 IVL RIDA ZNF140 EFCAB7 RABL2B TREX1 FOS MAP4 VIRMA CSNK1E SUV39H1 ELOVL3 CHFR RNASEH2A HSPA6 PDLIM2 MAPK15 SLX4IP RHBDL2 DNAJB11 YBX3 PLCB4 EPB41L1 PSMD12 HDAC1 H4C2 MORC3 CCDC32 LRATD2 STK16 PSMD5 PHGDH LRCH1 PIK3CA HSPA4L PLCB1 MCCC2 IRS4 PTPN23 TUBB3 NUDT14 RPS10-NUDT3 TNIK ZMIZ1 DHX34 TERF1 TSG101 XBP1 RPL10 SAP30BP CFL1 REL PML PRKD2 SP140L DNPH1 FOSL1 CHD5 CCNQ IKZF1 NFRKB POLDIP3 PDK2 MPHOSPH6 SLC7A5 TRAPPC2B ATXN2L PAGE2 BAIAP2L1 XRCC4 STN1 PRDX4 CALM1 TRPS1 RPS2 SIRT1 ATP5F1A EID3 TTBK1 PARP3 SNAI1 PDS5B MSN CDCA8 VPS36 SEC61A1 SAP30L EP300 FANCM PSAT1 AARS1 ARID3B SLTM ARPP21 EHMT1 SOAT1 SYDE1 RTRAF ZC3H18 CCDC43 MARF1 CDK15 TRMT5 FH WRN NXNL1 PPP1CC NEK4 CTNNA1 UTRN MUS81 CRYM ACTR3C BMP7 WDR5 HELZ CDK18 DNAJC11 HHAT RBBP8 CNOT12 FANCB PIK3CB SNRNP70 MXI1 ARHGAP45 RB1CC1 CTAG1B DMC1 KEAP1 FOXK2 BAZ2A ZBTB16 DKC1 NAIF1 MAST1 POLD1 NABP1 ACOT7 ELOVL7 NBN DTYMK TUBB2B LRRC59 E2F2 CEP85 PSPH GEN1 H2BC1 HIP1R MADD RPA1 HMBOX1 PPM1N GIGYF2 CTSC PCNP DST HSPH1 PNCK ATP2A2 CDK17 NR2F6 TFEB POLR2E CHAF1B TNIP3 ACTR5 SEM1 HNRNPC THOC7 HMGN3 NT5DC2 CCT8 STUB1 REST TMEM201 PDK3 SLC7A11 RPA3 SENP6 SIRT6 TNKS2 RHPN1 DNMT1 PEA15 ATAD2 FOXN4 DCTN2 PRDM16 MAP3K4 ARHGAP10 ANOS1 AKR1A1 DPP3 GAPDH TRIM16 TBL1X PGLS ETHE1 POLL PINX1 DNAJA4 RPS18 CDK16 SUZ12 DDX24 MAP4K3 PLAT CHMP4B TDRD12 CDK1 ARHGAP26 CCM2 SMAD3 DDX3X UGDH PABPC1 FOXO6 CDC37 MYOM2 FOXD2 KMT2A ARF5 TCHHL1 OLA1 PRIM1 MRPL34 ARID4A ZNF837 PTPN5 REV1 TFIP11 ABCC10 ARRB1 IRF1 TMEM109 KCNS3 NSMCE1 PRPF19 MCM2 CAMK1G TOP1 EPS8L1 CTNNB1 SF3B4 PRPF38A RAD51D MAP2K3 DQX1 HEXIM2 PES1 LRRC41 KLF8 PLCZ1 SYNE1 SLC7A9 SMCHD1 CHMP4C NR2F2 HSPA1A PIK3R4 TOP2A S100A8 PIK3C3 DLG2 VAMP4 OR2H1 ARPC5L DLST ITGAX RPS4Y1 BET1L SETSIP DDX39A MAD1L1 DIP2C PDK1 NUCLEOLIN RBBP5 SMARCA4 AKR1B10 RPL27 DOK2 MAGEA4 FANCE RCC1 HLTF COCH TEX2 JUN SNRPD3 MICA DNMT3A MARCKS GAGE5 PHYHD1 SLC7A7 DHX40 CDC20B NOS3 CCNE1 DAW1 ZMYM2 CYP2E1 ATRX ZMYND11 RAB9B PAF1 MACROH2A2 MPND GNL3L XRCC2 PIPOX PRDX3 ACY1 GMIP SIN3A KMT2C CDKN1A MYEF2 PARL SCLY MPG ANGPT4 THEMIS2 RTN3 MRM2 HMGN4 FBXO22 HOXA3 ALDOA GRPEL1 NUMA1 LDHB DBN1 PCNT DHX32 APAF1 ABCD1 IWS1 NOP9 RRP8 RPN1 MAP3K1 REPIN1 USP8 RPL12 CSE1L HNRNPK IPO13 TOP3A RYR2 IRAK1 DDX3Y PTMS ARID3A C19orf53 MLH3 GATA1 ALDH3A1 FRG1 ABCF1 FPGS REEP5 SMC6 PITX1 DHX38 TALDO1 GPATCH8 RPS11 KLF7 PNKD SLC25A19 UPF3A BASP1 TAGLN2 PSMA8 CSNK1A1L ISYNA1 HDAC3 PPP1R1B FGFR3 ZCCHC7 PLCE1 USP2 FOXP4 SUPT5H PLCG1 RPS10 AMPD2 RALGAPA1 SMARCA5 CDC73 TTBK2 ACYP2 CCNA2 LANCL2 ABCC4 NADK DUSP22 CEP131 ENAH LRWD1 MRTO4 HUS1 POLR2G UAP1 SERBP1 KSR2 MYO10 SERPINH1 PRP4K APPL2 EIF5 TPI1 ABCC1 LPIN2 TDP1 MYB PIAS2 PRMT2 MRPL49 RPS19 ELOVL2 LRRIQ4 MAP3K3 ABCC5 IPO5 FLCN CHEK2 XPO1 MAX MBD2 CD7 SENP5 MACF1 ARRDC1 MT1X RPP25 TSPY10 KLF4 BRMS1L ORC3 PAPSS1 SRP14 RYK ETV1 POLR1A CCNB1 MT3 ETS2 YWHAG GATA5 RELB YTHDF3 MRPS11 ERH TMED10 SARS1 LEMD3 CDC16 APPL1 KMT5C H3C1 UBE2A TDRD7 FKBP8 MDH1 PSMB8 SART3 TEAD1 TADA1 MTA1 RBBP9 TSPYL1 NEK8 SUN2 HMGB2 TDRD1 KLHDC4 ATP5PO RAD21 MSH2 RPAP1 GNE H4C14 FOXO4 RIF1 MED18 TBC1D15 ROCK1 STIP1 GPKOW ST6GAL1 FOXK1 POLM CSNK1D ANXA8L1 TRIM23 GATA3 PKIB SOX5 RPS8 DNAJC8 COG3 NPM1 CNST IVD VPS39 NANS NTRK1 PIK3C2B FOXP2 ELOVL6 NLRP2 RABGEF1 MAPK12 YTHDF2 LGALS7 H3C11 ATF7 ADA PARP1 TSPYL5 RPN2 ZNF790 MEN1 ESRRA CAMK1D LASP1 SPA17 PLCD1 TUBB2A SKIC8 ATR SLC7A10 TNIP2 MYOCD PSME3 PPP1CB RAPGEF3 LIG4 OSGEPL1 AKT1 GPS1 RTCB BNIP1 ISG15 GATA6 BCAP31 BRSK2 CSNK1G1 PC FBL ARL5B HNRNPM SLC25A36 RIC8A TEN1 RPL26L1 PARM1 POLE4 TDRD3 STX10 NABP2 ACTR2 HMGN5 SLC6A12 LSM7 RBM14 EEFSEC HELB SSRP1 POMT2 DBNDD1 MED14 CEP164 SNRPE TBX15 FAM131B BHLHE40 WEE1 PIR MED31 MED12 ARF6 NFKB2 ASNS ATP2B3 INO80B SND1 PIK3CD MAZ ZNF414 CMPK1 PLCB3 HIF1A NR2C1 FOXR1 FUBP1 TRIM47 ORC5 SUMO2 H4C13 HNRNPA0 ATM SCYL1 PRPS1L1 PRPS1 MLH1 KMT2D KIF4A KCTD16 MTREX SP1 ETV4 EIF2AK4 UBTF ADPRH BRCA2 HNRNPCL1 ARMC6 GAK RPS16 KDM4A H4C15 CCDC9 HCLS1 IPO8 RNF20 MASTL EFCAB9 CTDP1 HLCS EIF4B KLF6 CTC1 RPAIN EPHA6 PKLR TOMM34 TFE3 SCGB1C1 TRAPPC4 WDR38 FOXL2 DUSP10 MCM4 PLOD2 THOC5 RPS20 LRATD1 HIP1 DAXX CSNK2A2 PRDX1 TUBB4B RAD51C AURKA PLCB2 IGF2BP3 H3C12 SIRPD RPS28 SAE1 GAP43 MACROH2A1 ECT2 ARL4D CDK8 HGD RBM8A PALM PTMA BDKRB2 AASS STK26 RPL19 KLF3 GRHL2 ACTR3 MAPK1 S100P PAX5 CENPO RNF4 TRIP13 CORO1B ARL11 SMU1 CPPED1 ANP32E TPT1 MCM7 MAP3K5 CEBPB PDCD4 C1D RSBN1L ARHGEF28 FABP2 NCBP1 PFKL ASF1B TSPY2 CDC25A HABP4 SMARCAL1 YY1 PPM1G E2F3 ACTN1 BLM ATF2 SUMO1 AARSD1 THOC3 ORC6 WARS1 FGFR4 CERK PSKH2 PLCD4 HMOX1 RPS6KB2 CSTF2 DYDC2 SENP2 ARRDC2 SRM FHL1 PRMT1 CDK11B TP53RK PSMD13 PSMD8 GPR52 KPNB1 CCNL1 MAT2B CAND1 TRAP1 RPL31 MDC1 CSNK1G2 RABL2A CFAP58 SMC1A PDE1B PARK7 H4C8 SRRM2 PRKD3 NEK2 YWHAE SLC25A6 SEC24B FKBP5 CCNE2 HNRNPA1 RTL6 SMARCA1 JUND TNKS NAA35 DNAJB1 TFRC MAPK3 RPS6KA5 RACK1 PGD TKT IDH3A AARS2 SMC5 JSRP1 MYH10 BZW1 DSG2 AHCY VGLL4 TRPC5 GLI1 KPNA2 PRDX6 EIF4H TRIM7 SENP7 PIF1 MSH4 BANP PLCD3 CDKN2B CDC45 SYAP1 DARS2 KDM6B DHX35 STX6 SPHK2 SOCS1 ALPL PSMC3 EIF3J HMGB3 YWHAQ CSRP1 BCL7B MPZL1 IGF2BP2 NR1H3 USP21 MAP2K7 SRC KLF15 DHDDS AHR RAB10 LSM8 HAT1 TINF2 CCNT2 TLN2 FOXN3 MAPK14 FAAP24 PHLPP2 CMTR1 H3C8 TF HDAC4 AIPL1 HSP90B1 E2F5 DNA2 KIF13B DCLRE1A MALT1 PABPC1L2A DOC2B KIFBP NOL3 SLX1A GTF3C3 PAGE5 GREM1 HDAC2 ACLY PITRM1 MED12L PASK POLE ARID1A NUDT21 ARHGAP35 SRSF11 MIS18BP1 POLH XRCC3 PCP4 CCDC137 TOP2B MAP3K2 SYNE2 PIAS4 PGRMC1 COP1 HAGHL SMARCE1 AKIRIN1 TAF15 GPA33 CPNE2 ABCC11 CLIC1 KLF2 CABP1 SH3GL2 RPL10A FANCF FBXO21 STAG1 H4C12 RPS27A YRDC UCHL1 IDH1 LPIN3 TFAP2A THOC6 SYDE2 KMT2B ACTR3B NUDC UFSP2 SGO1 NDOR1 DDX1 CBX3 MYF5 NCAPD3 PPP1R17 PACSIN1 ERCC5 CREBBP SIRT2 STX8 ZKSCAN4 INO80E PAK4 SLC25A33 RPL27A HSP90AA1 POLR2B PDGFRA HMGB1 KASH5 ABCB7 XRCC6 NSMCE2 PRMT6 HDGF ELOVL5 ARF1 SULT1C2 BRCA1 PRKDC VRK2 ILF2 DHX16 TERT NELFB TRAPPC2 LEO1 SOD2 RAC1 FZR1 TMSB4Y DHX9 TFPT FANCA UROS SNX22 TRIM22 RNF10 RAD17 TUBB6 ARHGAP42 GET4 RFPL3 RPS4Y2 RAB7B OTUB1 GTF2A2 HSPA4 TBPL1 EIF4A2 FEN1 AMPD1 RPL26 LRRK1 GMNN TWF2 MAGOHB DNAJA2 REM2 RNF2 DHX37 TBCA CAMK1 GATA2 PPM1D WT1 H2AC1 ARL4C PSMC4 GATAD2B C12orf43 RGS3 MAPKAPK5 FOXJ2 SYNCRIP DOT1L JAZF1 GSPT1 PACSIN3 PHYKPL MECOM SNRPB DYDC1 PRPF4 PGM2 ENO2 GFPT2 AZGP1 WIPI2 EIF4A1 TFAM KRT10 INCENP YY2 ETFA UBE2I ACAT2 TNFRSF6B NAMPT USP33 RBBP4 CDK2 SENP1 YES1 ARHGAP27 POR AIFM1 ATF6 RAB35 CERS1 RAB38 OGG1 MAJIN IP6K3 CTAG2 ABCC8 EZH1 PIK3C2G TMPRSS13 MCM6 FBH1 VAMP8 HDGFL2 GAR1 PFDN1 SP110 NAP1L1 TRIM28 WDR4 CHN2 PPP6C FOSL2 ORC2 NAA15 DLAT NAA10 RAB29 SLC7A6 PRPF31 TAGLN PABIR1 DHX15 CLSPN CHMP7 RAD9A PABPC4 CRYGS PRMT7 H3C10 U2AF1L4 NHP2 USF1 CALML5 NSFL1C AHCYL1 ZSWIM7 DPY30 CENPF ZGPAT MACROD2 RRAS2 NIPBL UGP2 RPS6KA4 ZFP42 NME4 GPATCH1 ANXA5 CALML6 RBMY1A1 PHF1 SLC3A2 NSUN2 NONO CAMKV TEX13B KDM4C PHAX POLR1E ELOVL1 SIRT4 CPSF4 STAT3 DDX39B HDAC7 TSPYL4 ZNF703 COTL1 GNL1 SDF2L1 GPATCH4 MSH5 CSTF2T GDAP1L1 SIRT3 POLE2 SSB ARHGAP21 CCNL2 NAA30 TMSB10 UPF3B FOXO3 ZBTB48 USF2 EXOSC6 SP100 SAP30 PRPSAP2 RPA2 CDK9 ARL4A NCDN ZMIZ2 CALML3 POLA2 SFR1 VCP CSNK2A1 MED13 TCEA1 BABAM1 GDAP1 MECP2 PCSK9 TXNDC17 ANXA1 ASH2L TERB2 MRE11 CNOT4 DRC4 UBTFL1 DLG4 LGMN NEK7 CHMP2B TELO2 LTA4H CAMK2G FOXH1 RAD50 PDXK TPR AHNAK PDK4 GNMT ANKLE1 RPL23A EIF4A3 RING1 FERMT3 SIMC1 CTCFL ABCC3 PGM1 CHAMP1 CASP7 RAD54B CDK10 OPHN1 ATP2B1 SHFL RAB9A IFRD2 ARRDC5 ARPC2 TSPYL2 TNPO2 LGALS1 BMP2K HSD17B10 GMDS SENP3 TOPBP1 TSPYL6 XRN1 PALB2 DEK TUBE1 POLR2D CTAG1A SMG1 ARPC5 SF1 ABRAXAS1 E2F6 RNF113A PLCH1 KLF9 CDC25B TGFBRAP1 WHR1 CCT7 H1-1 LSM11 AVPR1B CBX5 TEX13A TCP1 RUNX2 ABCC9 LAGE3 PPP6R3 PRKAR2A NIPSNAP1 TP73 APEX1 PEBP1 SNCG POLD3 VAMP2 H4C1 INO80 ACD SRSF6 ATF1 PPM1E H4C6 DBNL RPS27L NLGN4X ANAPC4 FAAP100 RAD51 DUT SLC7A8 BCL11A LRRN1 H3C2 TENM3 EIF5A PPP1R10 AKR7A3 CKB RINT1 PDAP1 CCNT1 FAM50A DNAJC9 MKI67 MCPH1 NAGS PPM1F RPS6 AP2A2 PPME1 CDK5 CGGBP1 IQCH ATAD5 RPS17 PTPRG PARP4 ADISSP UPF2 DCLRE1B FXN FANCD2 RNF40 ARHGDIA H3C6 MAP7 SUMO3 ANAPC7 CFTR NSMCE3 RAP1A CDC20 USP18 FOSB NFATC1 DNMT3B TOX4 RAB32 FBP1 GRWD1 ARF3 USP39 DARS1 DNAJC3 ATP5PB PNMT RPS23 PIAS1 CDK12 LRIF1 TNNC2 NOL12 DPYSL3 UBXN2B CDC23 MUTYH MSH3 H4C5 RAD51B PPP1CA CKAP4 MBD3 USP22 LARP7 ACTR8 ARHGAP23 DDX50 VAMP5 ETAA1 OXCT1 GTF2A1 WRAP53 EFCAB3 ADSS2 ILKAP HDAC9 ACP1 SHQ1 NFKB1 UEVLD CARM1 KLF12 BAG3 ORC1 PEPD TBX1 ACTB ESR2 ATRIP RTEL1 NRIP1 ELP1 UBE2B ARID4B RCC2 ZSCAN4 CLIC3 PIK3C2A H3C4 RAD51AP1 TP53 PRKCSH JAK2 PYM1 ARF4 ZNHIT3 DDX21 EXO1 RABIF NAF1 CREB5 PDCD2 TERB1 RFC2 XRN2 DMD APOBEC3F TREX2 H4C9 ZC3HAV1L SH3BP1 LRCH2 PRKCB RRAGB HMG20A NR2F1 ZNHIT6 PIM2 EGR1 ZNF451 DHFR EDF1 GANAB BOD1L1 POC1A TPRKB FOXN1 LRRC63 WFS1 RAB6A TOP3B POLR2I WDHD1 CPSF6 MYC BIN2 RRAGC BRIP1 RBM15B H2AX PRPS2 TUBB8 TFEC RBL2 SIRT5 RECQL CLK3 PEX5 HMGN2 API5 IGF2BP1 RRM1 POLD2 UTY UBE2D3 PYCR3 ZBTB9 THOC1 TNNC1 CRK SRSF9 NCAPG PLCL1 H3-3A KMT5B RBL1 KCTD15 PHLPP1 FANCC RPL13 POMT1 CEBPA TAL1 ZNF32 PRPSAP1 ERCC1 CCT2 NUP98 CCNC BUD23 PSMA7 MYH9 MOV10L1 H3C7 PPP2R1A RPL36 ADA2 CAMK2A USP15 DSCC1 ATG16L2 RRAGA OSGEP C9orf78 DMAP1 RBFA LCP2 ORC4 RFC1 CLPB HNRNPA2B1 AIMP2 MAP4K2 EIF2B3 C1orf35 FOXP3 SLF1 HOXA7 SFPQ RGMA SNRPD1 MITF CACYBP RPS14 CSNK2B MTF2 STING1 SNW1 ARRDC3 H4C3 HEXIM1 STAG2 KDM4B ALDH1A1 NDC80 LDHA THOC2 H2AC16 PAK5 RAB1B DNAJA1 RAD21L1 PCK1 POLR1C FOXN2 CTBP1 ROCK2 SYK SNRNP40 VPS54 LYAR VRK3 DHX8 VPS28 TARDBP ZNF148 DDX17 PGS1 TLN1 DCX POLA1 SWI5 RGS14 LRRC25 CAPRIN1 ADK RMI2 MYCN TRMT1 KLF1 NCBP2 CCT6A ALYREF MET RPL21 ANXA4 ASPG REV3L RTF1 NOSIP VRK1 EME1 LRSAM1 DDX46 STRADA TSEN54 SMC3 CCT4 DHX33 KDM6A VAMP3 G3BP2 PKMYT1 CLASRP SBDS OPA1 NOP10 CCT3 CDK14 LIG1 SHMT1 ARL14 ALDH2 PSMD6 CHTF18 CSNK1A1 JUNB PSMD11 ATP6V1A PMS2 ARHGAP20 AFAP1L2 RAD52 HSP90AB1 AR IQSEC3 PTGES3L-AARSD1 SLC39A10 RMI1 GNL3 NVL TSR1 PIN1 DCLRE1C VAMP1 ZNF281 EVL EDC3 PACSIN2 MCM5 KLF5 PRKCQ MARK3 UBE2M E2F4 DDB1 TSPY8 CRYBB1 IFITM1 APLF TAF9 LGALSL SET OSBPL11 ANP32B C1orf174 PIAS3 CHD8 MCM3AP HNMT RECQL4 MED13L RELA SUV39H2 HDGFL3 AK1 RAD1 ZEB2 XAGE2 EPHX2 MSH6 TTI1 RPS27 ISG20 ABCB6 TCEAL7 GAPVD1 CHN1 GTF2B MYO1C CTTN LSG1 PDS5A SLC7A13 G3BP1 RBX1 CDKL2 PAFAH1B3 WDR82 CPNE3 FOXO1 HMGA1 FES GSS C1QBP ZGRF1 SDHA BRMS1 PA2G4 SMG5 KHSRP PIGK RPS4X NAA11 PRIM2 MVK TNPO3 ETS1 ABCC12 SERPINB12 RUVBL1 PCNA DDX19B TDRD5 PBRM1 KIAA1191 DDX23 H3C3 ERCC2 PSMB6 PNKP PNPO EMD PIGN ENSA GBE1 CYFIP1 HNRNPU ARHGAP15 DAP3 LIG3 ZFP36L1 GARS1 RPS21 PAXBP1 LCK CIRBP PPM1K ZNF827 NHEJ1 PHF20L1 ANKMY2 ESR1 FKBP3 POC1B PAICS RPSA LRR1 PPP2R1B NEK6 ZNF208 H3-4 SETD1A POU5F1 SLX4 RHBDL3 PFKP NEFL CCT5 NACA ARHGAP9 YTHDF1 MOV10 BACC1 FOXD4 PAFAH1B1 AASDHPPT PPP2CB FOXF2 ERCC3 NFAT5 ATAD2B RPL34 KAT2B CARS1 LRCH3 USP50 RAB7A RAB5C PMS1 SIGMAR1 BRD2 STOML2 ADSS1 CSNK1G3 ATG16L1 TBCD SEC61A2 NEXMIF DOCK2 RPRD1A AMPD3 BARD1 TDRD10 PHPT1 RAD23B NFATC2 NUDCD2 KAT2A MDN1 RACGAP1 NUFIP1 HHATL UAP1L1 CDK11A SUDS3 DHFR2 PSMA1 E2F1 VPS25 ISCA1 TCF7L2 TDRD9 HAGH SKP1 CALM2 FOXM1 TUBB4A OSBPL9 USP9X MYOG POLE3 TERF2 NSMCE4A GAS2L1 PSMB11 AHSA1 EWSR1 DDX5 SMARCC2 HNRNPD APEH SPO11 S100A7 GINS3 ABCC2 TAF2 RPS15A RFC4 RFC3 TEAD3 NFX1 WDR5B CDK19 RARRES2 PDCD6 HP1BP3 SULT4A1 MZF1 CALM3 SMG6 CALML4 CYLC2 AKAP8 IDO1 PKM PURA ASF1A TDRKH SEC63 EFTUD2 HNF4A RPLP2 ATN1 NAA20 ANXA2 ABCC6 SEC16A PLCH2 CTCF ASS1 TFAP2C WRNIP1 XRCC5 TEAD4 ELOVL4 TRIP10 LONP1 PPP2CA RBM33 FOXJ1 RUVBL2 THG1L NASP SARNP HMG20B SCRN2 TEAD2 EIF3G SUN1 PRKAR2B FOXP1 NCBP2L CDC27 SP3 CBX1 PRX TFAP2B SNRPA1 TDRD6 PAX8 LRRC40 YWHAZ TUBB1 RAD18 ILF3 UBR5 HAAO PPARG ZNF497 BET1 ARHGEF18 BCKDK H4C4 SEPHS2 PCBP1 KARS1 GLI2 GLG1 SH3YL1 RPAP3 TSPY1 FXR2 AMPH POLR1B RPRD1B GCSH RFC5 EIF5B PPP1R7 FUS HRG NR2C2 HMGN1 CABP2 STAT5A FOXJ3 RCOR1 TSSC4 ISCA2 CHD7 TBC1D10A EEF1D LPIN1 NR5A1 POLD4 INO80C PIK3CG SETDB1 RNF8 WDR31 USP20 ZC3H13 PSMD10 OCM2 TRIM15 RBKS ERMP1 NUDT18 MMS19 RRAGD DBF4B OGFR MORC4 PLK1 SETX MXD1 TNIP1 PSMB5 H4C11 BUB3 EZH2 PTGES3 CNOT2 ZBTB44 RECQL5 CACNA1B PRMT5 YBX1 PPP1R2 SNF8 CDK13 UPF1 NAT16 PRKD1 ATP5F1B PRMT3 UBXN1 IL1RN TUBB RAVER1 MEI1 RPLP1 TCF7 GIGYF1 EPHA4 MAPK8 RASGEF1C RAP1GDS1 SIN3B DUSP11 CNPPD1 KLF17 EPAS1 RPS7 CBFB DHX36 PLCL2 MLX CHEK1 FANCL TXNIP RBBP7 SMARCC1 RNF222 RNF7 HINT2 CDK20 VDR UBE2R2 VPS18 POT1 SORL1 PSMA2 FKBP6 DNTT SP140 MCRS1 CABP4 MYF6 LEMD2 GATA4 ANAPC1 TOR1AIP1 AURKB TSPY4 GMPS FANCI SEPTIN2 HMGA2 PABPC1L2B LYPLA1 RHBDL1 CSTF3 ARHGAP12 RHPN2 TP53BP1 PLCG2 EIF5A2 NFE2L3 PLOD1 H2BC3 EDN2 NUP107 KHDRBS1 FARSA PAXIP1 GABRB3 CALD1 FLI1 UIMC1 HDAC8 DNAJC6 SMG7 HYOU1

Column: 12672_2024_1659_MOESM2_ESM.xlsx-Sheet1-gene
Genes (944): IFRD2 RPSA MDC1 RNF20 KLHDC4 PRMT1 RAB35 H3C2 LRRC59 HSPA1A FOXK1 BMP7 ZCCHC7 PPP1R2 SIRT6 SF3B4 SRC PARM1 SLC39A10 UBE2M PTGES3 SETDB1 EZH1 FOS SSRP1 RPS17 TRAPPC4 NT5DC2 PA2G4 PASK SMARCC2 COCH TUBB2B GAR1 MYCN POC1A HSPH1 MOV10 CSTF2 CSNK1G1 RPN2 RPL17 HDAC8 PLCB1 ARHGEF28 MCM2 PSMA1 PIR DNAJC9 KMT5C SEM1 EDC3 TEAD3 HMGB3 HDAC1 ANXA5 CDC45 TSPYL2 KAT2A HNRNPA1 CHEK2 SMG7 ENSA CEBPA CARM1 HNRNPA2B1 CLSPN CSNK1E PRIM1 VAMP4 SNRPE ELP1 NAA10 SETD1A KCTD17 VRK1 POLD4 CERS1 HDAC2 BAZ2A FOXP4 DAXX TMEM109 CCT5 CEP164 XRCC3 ELOVL4 NUP107 NPM1 STK26 TWF2 MAP3K1 CHFR FOXK2 POLR1C BET1L DQX1 TP53RK MAST1 MACROH2A1 H3-3A VIRMA FANCE PIF1 ORC2 KPNB1 TOPBP1 MED12 PACSIN1 ADSS2 MAPK3 MTA1 PLCD3 CSNK1D PLAT WARS1 FANCD2 RAB29 UBR5 MCM4 GMNN TNPO2 TAF2 TCOF1 OTUB1 RPL31 MACROD2 RBM15B CTNNA1 WDR5B UAP1L1 HMGA1 SLC7A6 VPS28 TCF7 POLR2G CENPO MAZ ATAD2 LYAR GMDS RHPN1 NR2C2 RAVER1 LMNB1 CDC37 PMS2 KPNA2 MRTO4 CAMK1D SLC7A11 USP22 PIN1 ARV1 RPS6KB2 RPAP1 DOC2B CCT8 NASP ANKMY2 C1orf35 VAMP1 ETAA1 WFS1 TUBB HMGN2 DUSP22 RPS27 FOXM1 SAP30BP RPL23 POLL HDGFL2 NEK2 MIS18BP1 RAB5C ARHGAP45 H4C4 ATRIP GIGYF1 NCBP2 RPL23A E2F3 SH3BP1 DNPH1 PAK4 PLCH2 CCT3 DPP3 TP73 ERCC2 HHAT MSH2 APEX1 PALB2 EXO1 TFIP11 POLD3 PCK1 MSH5 ATN1 SP140 CHTF18 FKBP3 DNA2 GPS1 PRIM2 SMC3 FANCI PRKD2 ILF2 RBBP4 MAPK12 FLCN RAC1 PRPSAP1 ARHGEF18 POLA1 EID3 FUS RHBDL2 CDK14 CPNE2 RBL1 TDP1 PPME1 FANCM TRAPPC2B EFCAB7 LSM11 CSNK1G2 ZBTB9 ZNF414 MPHOSPH6 RBM14 H4C3 PIAS4 SNRPA1 CSNK2B MPZL1 ESR1 PSME3 AIMP2 NOSIP BRMS1 H4C14 RPS23 AURKA UBXN2B NAT10 EIF4A3 TERT CDK2 IGF2BP2 PLCL1 FOXD2 GLG1 NOL12 TDRKH TUBB4A ATP2A2 POMT2 MZF1 ABCC10 RACGAP1 ALDOA CCT6A RPLP1 NEK7 ZNF497 SENP3 ANXA4 YWHAZ ALDH3A1 CHMP4C E2F2 MCM6 RECQL AMPD3 CCNE1 ZGPAT NCDN DNMT3B RPL27A MMS19 THOC3 PFDN1 XRCC4 ANXA2 VDR ARID3B MRE11 LSM7 SUZ12 SENP7 THOC7 STX6 PTMA CSTF3 CBX5 RAD1 NONO RPS11 DEK OLA1 KCTD15 GNL3L TSSC4 HIP1R TNNC1 PAPSS1 DNMT3A GLI1 CCDC137 NSFL1C THOC2 DHX37 ARF1 MYEF2 CDC25A ABRAXAS1 VAMP5 GNL1 SNRPB CBX1 CEP85 ANAPC7 NDOR1 RAD21 NSMCE2 SMAD3 CSNK2A1 USP21 GAS2L1 ARL4A SSB PCNA NOC4L PNKP TRMT1 POLD1 POLE3 PCSK9 GATA2 EGR1 ELOVL1 ADISSP THOC1 RAD54L FRAT2 PKMYT1 ABCD1 ISCA2 NFKB2 RABL2A RNF113A HSPA4 USP39 KMT2D PSMB5 ANAPC1 RPL36 UBE2I JSRP1 APLF PAX8 PES1 ELAVL1 CLIC1 ABCC5 SUV39H2 SYDE1 DBN1 GMIP RAD51B ABCC1 MYH9 RPS14 FANCA WRAP53 C19orf53 ATR MYOM2 CSE1L RPS19 CRYGS RPS8 ARF3 GMPS ANP32E LGALS1 PDAP1 DHX9 PIK3C2B RHBDL1 OSGEPL1 PRDX1 RCC1 ENAH ASS1 HIP1 AHSA1 RPA2 GPKOW PMS1 GDAP1 CPSF6 UCHL1 YWHAQ H3C6 EEF1D NFRKB ABCF1 PAXIP1 PPP2R1A HDAC7 HMMR RAD54B HYOU1 SLC7A5 OGG1 RMI1 TELO2 RECQL4 WHR1 H3C3 RPL10A LRATD2 RPS21 APAF1 U2AF1L4 ANAPC4 DCTN2 MKI67 RABGEF1 DDX46 TOMM34 FEN1 MACROH2A2 VPS25 LRR1 ARHGAP27 CLIC3 SMC6 CDK18 SRM LDHB INO80C ACTR5 SLC7A10 XRCC1 ATXN2L DPY30 ARRDC2 USF1 PDCD6 PUS7 GINS3 CALML6 ARID3A KMT2B FAAP24 STX10 RAD51C CCNL2 SCLY CENPF DHX8 GATAD2B YWHAG FOXF2 BRCA2 PIAS3 RIC8A DOT1L DHX34 AURKB VGLL4 HMGB2 CCT7 CFL1 RUVBL2 DBNDD1 ZNHIT3 RBM8A UBA1 PSKH1 PSMC4 SENP1 PRX E2F1 SMARCAL1 PDK1 RPL10 CPPED1 LSM8 EPHA4 IDO1 HSPA6 RRM1 TERF1 BNIP1 MARCKS RPS6KA4 CORO1B SERPINH1 PKIB ATP1A1 SLX4 PPM1G MT1X ZKSCAN4 RFC3 HSP90B1 OXCT1 RNF8 ILKAP HSP90AA1 POLH PAXBP1 RBX1 RPS28 EMD TREX2 UPF1 SLC25A33 TMEM201 NABP2 NAA20 BABAM1 RMI2 DYDC2 POLR1A PABPC1 RUVBL1 RPRD1A RRAGB PARP1 THOC6 PRMT2 RACK1 SMARCE1 BRIP1 XRCC6 RRAGC CHD8 GTF3C3 PALM ERCC1 ORC6 GREM1 ZMIZ1 EIF5A2 SFR1 EIF3G RBBP7 RFC2 GAPDH EZH2 BDKRB2 SMG5 RPA3 TRPS1 SNCG UBTF HAT1 ARPC2 HMGN4 RPL26L1 NACA TPRKB CHMP4B TALDO1 RHBDL3 SUMO2 UPF3A EPB41L1 MCM3AP CCDC43 SUPT5H NOL3 NHP2 TP53BP1 NUDT14 MUS81 CDK1 RABIF PPARG SAE1 IL1RN INCENP RAD51 SRP14 KHSRP TKT ZNF703 PSMD10 TEAD2 CLASRP VPS54 RPS10 CDC25B IGF2BP1 ECT2 PAFAH1B3 FANCF CCNA2 DCLRE1B ERCC3 UBE2A H2AX HNRNPU PACSIN2 MCM3 MCM7 SEC61A1 NUMA1 PHPT1 SNX22 THOC5 FGFR4 BUB3 CKB TFPT SGO1 PTPRG RFC5 TUBB4B FARSA TCEA1 DARS2 RAB7B RPS27A PCNT PARP2 SAP30L LIG3 PDXK DDX39B HAGHL ILF3 RPS18 PGD HDGFL3 DHX16 FOSB CTSC RRAGD H3C10 MCRS1 TDRD10 FAAP100 H4C9 TRIM47 IRAK1 CHN1 SUV39H1 RPS4X AARS2 TTI1 PSPH DDX39A UEVLD ETV4 NEK8 ITGAX DNAJA4 SLF1 ADA E2F6 RPS15A NEK4 ARPC5 GPATCH1 MAGOHB E2F4 DNAJB11 POLM RPL27 ORC3 GPATCH4 SNRNP70 MAP4 PRKCSH CERK FBP1 NAP1L1 TAF9 WRNIP1 PLCB3 LSG1 MECP2 IQCH SULT1C2 PHF20L1 CCNE2 TRIM28 PLOD1 CNPPD1 ARID4B DRC4 TFAP2A FGFR3 CEP131 HDAC4 ACD RINT1 VPS39 CIRBP PFKP MCM5 CDCA8 FBL SRSF11 UPF3B PCBP1 ALYREF PPP1CC CHD7 SAP30 TRIM16 RPS16 RAD51AP1 CDC20 BLM TBX15 NELFB DCLRE1C COP1 ORC1 CHAF1B DNMT1 RNF2 IGF2BP3 HLTF PGLS ERMP1 UIMC1 GARS1 MSH6 TSEN54 LAGE3 PTPN23 PRMT5 PLCG1 SRRM2 TPR NVL MEN1 TCP1 SMARCA4 RFC1 SMC1A RAD52 TNIP2 DMAP1 ZGRF1 UBXN1 TUBE1 RPLP2 ATG16L2 MAP4K3 CDK5 KDM1A PLCB4 REPIN1 FOXN4 E2F5 CDKN2B MT3 LEMD2 ELOVL7 DMPK INO80E HMGA2 DCK MICA CAPRIN1 CTTN NAIF1 H4C12 SART3 CACYBP SNF8 PPP1CA XRCC2 DSCC1 MLH3 PHF1 BUD23 TOP2A CCT4 LPIN3 EWSR1 H4C8 EFTUD2 GSTZ1 HEXIM2 SNRPD1 BAIAP2L1 DLAT ABCC4 SIN3B TBCD PML MASTL RAD51D ELOVL3 WDR5 SDF2L1 SMCHD1 MTF2 RPS7 PLK1 SUPT16H DBNL LIG1 PYCR3 RPL19 NR2C1 RCC2 SIRT4 UGDH PRKDC KIF4A SUN1 ASF1A XPO1 BARD1 PITX1 PRP4K RB1CC1 RAB10 ZC3HAV1L FAM50A CBX3 TEAD4 HSP90AB1 NR2F6 MAP4K2 TRIP10 RBBP5 OPHN1 KRT10 DKC1 WDHD1 PNCK HHATL RAD18 TAGLN2 CDK19 RNF4 SLX4IP PKM ZMIZ2 STIP1 WDR4 RPS2 TRAPPC2 TFRC NCAPG DTYMK PSMD11 SMARCC1 CDC23 CDK16 DAP3 RPS6 PPM1F RELB GPATCH8 RPS20 CAMK2G TBX2 DPYSL3 NFE2L3 CCT2 IPO13 TRIP13 H4C5 RAD9A APPL2 TNNC2 RFC4 POU5F1 CPSF4 BRCA1 PARL CKAP4 RAPGEF3 POLE2 ARF5 CTAG2 PLCE1 GNL3 NUDT18 MAPKAPK5 TUBB2A HMGN1 PPP1R1B HABP4 PGS1 MECOM PRPF31 SND1 CCNB1 FUBP1 ELOVL2 EME1 RECQL5 ASPG SLC25A19 TMSB10 BCAP31 ACLY AKR1B10 CHEK1 RTN3 ASF1B S100P DNAJC6 DHX35 DDB1 RING1 ATAD5 CALM3 POLA2 HK1 PRMT3 PRKD1 HOXA3 PSMD13 NDC80 CCNQ DBF4B TFAP4 CASK POLDIP3 LASP1 AKAP8 PEA15 H4C11 RBM33 DUT
